Paper: PMC9255717
Source: Rummagene, which extracts columns of genes from supplementary tables. Genes are given as human symbols even where the study used another organism, and not in the table's order.

Column: ccid-15-1237.nxml--Gene
Caption: the population data and divided individuals with psoriasis into two groups, as shown in **Table 2**  Chi-Square Test the PASI and Family History in Patients with Different Medical HistoriesPASI ≤10MEGF6CADM2MEGF11JPH2NCAM2PRKCEDPP6FANCCRRAP3MYH14SPTLC3DENND5BKLC1
Genes (13): CADM2, DENND5B, DPP6, FANCC, JPH2, KLC1, MEGF11, MEGF6, MYH14, NCAM2, PRKCE, RPAP3, SPTLC3

Column: ccid-15-1237.nxml--Unnamed_0
Genes (12): CADM2, DENND5B, DPP6, FANCC, JPH2, KLC1, MEGF11, MEGF6, MYH14, NCAM2, PRKCE, SPTLC3
